Paper: PMC7925188
Gene lists read by software from the paper's tables and supplementary files (Rummagene). Names were converted to human gene symbols, whatever the organism studied; row order is not kept.

Column: JVI.01145-20-s0001.xlsx-Export_Factors-Gene_Name
Caption: Supplemental file 2
Genes (317): KCNK3, APOBEC3F, FPGS, PRKAA2, COMMD1, APOBEC3D, CHMP5, CBX3, UBASH3B, IRF3, SAMHD1, HDAC3, HAVCR1, TLR2, SP1, RHOA, MID1IP1, RANBP2, HMGA1, AGO2, TLR7, SNRPC, APOBEC3C, IFI30, EIF3F, SLFN11, HDAC2, TSPAN7, SERPINB6, MLLT1, PML, BCL2, APOL6, NFATC2, EZR, NONO, FOXO1, RNF115, SERINC3, SLC40A1, TNFRSF10D, MX2, RANBP17, RSAD2, CLEC4M, DNAJB6, SERINC5, SUPT5H, HSPA8, PRKCD, NFATC1, MMP8, HDAC1, NUP133, HSF1, LIF, DHX15, HSPA12A, EHMT2, APOBEC3B, HEXIM1, CFLAR, BTG2, KPNA2, TNFRSF10A, HSPA9, EIF3L, ISG15, NUP155, RICTOR, E2F1, DNAJB1, NCKAP1, TASOR, STING1, NUP210, APOBEC3G, DNAJC5, TLR8, RNF7, RAD18, MCM2, DROSHA, RNF10, CD164, CTNNB1, DLG1, DHX30, SUN1, NELFE, TRIM11, KPNA4, ELL, CD209, MDM2, ZC3HAV1, IFITM2, SUPT6H, SELPLG, AKAP13, HMGB1, DDX6, NUMBL, CPSF3, MTA1, CD37, TCF4, PRDX1, HSPB1, WRN, PRKAA1, BCL2L1, UBE2B, SFPQ, ST3GAL3, PSMB2, RELA, ZC3H12A, NUP160, CYLD, PPIA, DGCR8, EXO1, CD9, CD151, BRD4, HSP90AA1, UBA7, BMP2K, ZNF175, TRIM21, CAV1, XAB2, RBM5, HEXIM2, HSPA1B, PPP1R14D, SIRT1, SMARCB1, POU2F2, HLA-B, HSPA5, MYC, GADD45G, SPEN, RNASEL, HSPA12B, CCDC8, DUSP1, NUP107, IFITM3, TNRC6A, SUMO1, RBM10, APOL3, TP53BP1, IFI16, TNPO3, IFITM1, BANF1, HSP90AB1, NUP153, ABCA1, LEF1, FOXP3, RBM17, ZNF10, PRKRA, CC2D1B, DICER1, TFCP2, AFF4, BANP, BCL11A, APOL1, NELFCD, GRN, SRSF6, SUN2, HGS, CD81, PRPF8, MLST8, TIMD4, HSPA4, PRDX2, CAV2, TRIM37, ACTL6A, IFI44, GBP5, RBPJ, CD63, HSPA6, CC2D1A, TLR4, CHD1, NFKB1, DENND4A, POLR2A, EIF2AK2, GADD45B, AP1G2, SMARCA1, LGALS3BP, XIAP, SUMO2, ARID1A, HIF1A, CEBPB, TBP, MTOR, UBASH3A, MOV10, CDKN1A, SP3, MAP3K5, TARDBP, MARCHF8, POU2F1, TRIM28, UBP1, ARHGEF1, MTA2, CHD3, NFAT5, SUB1, HSPA2, RPL12, RNF216, DNAJA1, NUP85, HSPA14, MLLT3, RIGI, HMOX1, KAT5, HSPA13, R3HDM1, NCOA6, TSG101, ZNF350, TRAF6, NUP54, TOP1, AXIN1, RAD21, NELFB, PSEN2, DDX5, APOBEC3H, AKAP1, NUP98, BIRC2, UBE2L6, APOBEC3A, XRN1, PRDX4, CNP, CIITA, DKC1, YY1, RBM25, STAB1, RPTOR, CTR9, CPSF6, CD82, MED7, GNA13, NEIL3, BCL11B, DDX3X, TAGLN2, TSPO, OAS1, TRIM5, PPHLN1, SLU7, ROCK2, SUV39H1, PQBP1, HSPA1A, PRMT6, PSIP1, MST1R, NELFA, NUP214, EIF3E, SETDB1, LSM1, XPO1, PRKCE, ELL2, TLR9, MECP2, BST2, FCGR3A, SUPT4H1, CDK13, TRIM32, SMARCA4, HERC5, HAVCR2, NFKBIA, NUP62, IRF7, CD53, ERCC5, DHX9, TFAP4, GADD45A, ZNF587, CHST1, ADAR, TRIM22, MATR3
